Source: Rummagene, which extracts columns of genes from supplementary tables. Genes are given as human symbols even where the study used another organism, and not in the table's order.

Genes (14): C1QBP THBS1 SLC7A6 CCN1 CEMIP2 RELA WDR82 CAND1 SRXN1 TUBA1A VEZT CDK6 PGM2 KRAS
Column: 1471-2164-14-S2-S3.nxml--Target_gene
Caption: is entirely independent of cross-species conservation of miRNA-target binding sites. The data prepared contains **1**  Prediction accuracy of our method for miRNA-target data whose binding sites are not conserved between related speciesC1QBPTIP120APGM2SRXN1VEZATINTMEM2CYR61TUBA3CDK6SLC7A6THBS1TMEM113KRASFLJ13158RELA

Paper: PMC3586946
